Paper: PMC10053715
Gene lists read by software from the paper's tables and supplementary files (Rummagene). Names were converted to human gene symbols, whatever the organism studied; row order is not kept.

Column: pharmaceutics-15-00999.nxml--Formulations; pharmaceutics-15-00999.nxml--Nanoemulsions_Characteristics_Nano-2_Prototypes
Caption: **Table 3**  Physicochemical characteristics and cost of Nano-2 prototypes as a function of independent variables (percentages of stabilizers H20, H100, and S75)FormulationsF1F2F3F4F5F6F7F8F9F10F11F12F13F14F15
Genes (10): ATP5PF F10 F11 F12 F2 F3 F5 F7 F8 F9
